Gene lists read by software from the paper's tables and supplementary files (Rummagene). Names were converted to human gene symbols, whatever the organism studied; row order is not kept.

Genes (16): ASB2, CNN1, CSRP1, FLNA, ILK, JPH2, KCNMB1, LMOD1, MRGPRF, MYL9, PDLIM7, SMTN, SPEG, TAGLN, TGFB1I1, TPM1
Column: Supplementary_Data2.pdf-3-Gene_symbol

Genes (13): ACTA2, ACTG2, BAG2, CACNA1C, DES, KANK2, LIMS2, MSRB3, MYH11, PGM5, PPP1R12B, TPM2, TSPAN2
Column: Supplementary_Data2.pdf-4-RP11-554A11_4

Genes (9): CALD1, DMPK, IRAG1, PALLD, POPDC2, PPP1R14A, SLMAP, SVIL, SYNPO2
Column: Supplementary_Data2.pdf-5-CTC-510F12_7

Genes (14): ADAM33, ATP2B4, CACNA1H, CHRM2, DACT3, HMCN2, KCNMA1, MYLK, MYOCD, NEXN, PLN, RBPMS2, SORBS1, SYNM
Column: Supplementary_Data2.pdf-6-ITGB1BP2

Genes (11): ACTN1, DSTN, EHBP1L1, FERMT2, PTGES3L, SLC2A4, SRF, TACR2, TMEM200B, TNS1, VCL
Column: Supplementary_Data2.pdf-7-AC053503_6

Genes (7): ARHGEF25, FLNC, GJC1, INPP5A, PDZRN3, PRUNE2, TEAD3
Column: Supplementary_Data2.pdf-8-AF001548_3

Paper: PMC12531760
